Paper: PMC10606637
Gene lists read by software from the paper's tables and supplementary files (Rummagene). Names were converted to human gene symbols, whatever the organism studied; row order is not kept.

Column: ijms-24-15080.nxml--Unnamed_0; ijms-24-15080.nxml--Cytokine; ijms-24-15080.nxml--2nd_1st
Caption: selected cytokines known to influence the inflammatory processes and enhance the MSCs’ immunomodulatory influence, **Table 8**  Cytokines: Inflammatory Classification and Roles. The table reflects the dual roles of some cytokines in terms of their inflammatory classification and the various functions they can perform in different contexts. Note that the classification of some cytokines may depend on specific contexts and interactions within the immune system, and their functions can sometimes be more complex than a simple pro or anti-inflammatory labelGM-CSFTNFαIL1βIL2IFNγIL12IL4IL5IL6IL10IL13IL17IL9IL21IL22IL27
Genes (11): IL10, IL13, IL17A, IL2, IL21, IL22, IL27, IL4, IL5, IL6, IL9
